Gene lists read by software from the paper's tables and supplementary files (Rummagene). Names were converted to human gene symbols, whatever the organism studied; row order is not kept.

Genes (64): ACAA2, ACAD10, ACOX1, ACOX2, ACSL1, ADK, AGL, AGMAT, ALDH1A1, ALDOB, AMACR, BDH1, COX6C, COXFA4, CPS1, CYP1A1, CYP2C18, CYP2C19, DECR1, DLD, ECH1, ECI2, ETFB, FAH, GBE1, HADHA, HGD, HMGCS2, HSD17B10, HSD17B12, HSD17B4, IDH1, IVD, LDHA, LRP1, MT-CO2, NDUFA12, NDUFA13, NDUFA2, NDUFA6, NDUFA7, NDUFS1, OTC, PAH, PC, PCK1, PGAM2, PGK1, PGK2, POR, PTGES2, PYGL, RDH16, SCARB1, SCP2, SDHA, SDHB, SLC25A1, SLC25A10, SLC25A15, SLC25A18, SLC25A2, SLC27A2, XDH
Column: 42003_2020_1378_MOESM7_ESM.xlsx-001-Gene
Caption: subunit alpha (HADHAb55), and electron transfer flavoprotein subunit beta (ETFBb57). The levels of cytochrome P**4**  Supplementary Data 4

Genes (691): A2M, AADAT, AASS, ABCA1, ABCA6, ABCD2, ABCD3, ABHD6, ACAA1, ACAA2, ACAD10, ACAD11, ACAD9, ACADM, ACADS, ACAT1, ACMSD, ACO1, ACO2, ACOX1, ACOX2, ACOX3, ACSL1, ACSL5, ACSL6, ACSM1, ACTA1, ACTA2, ACTB, ACTC1, ACTG1, ACTG2, ACTN1, ACTN2, ACTN4, ACY1, ADH1A, ADH6, ADK, AGL, AGMAT, AGTR1, AGXT2, AHCY, AHSG, AIF1, ALCAM, ALDH1A1, ALDH1A3, ALDH1B1, ALDH1L1, ALDH2, ALDH3A1, ALDH3A2, ALDH3B1, ALDH3B2, ALDH5A1, ALDH6A1, ALDH7A1, ALDH8A1, ALDH9A1, ALDOA, ALDOB, ALYREF, AMACR, AMBP, AMT, ANK1, ANK2, ANXA2, ANXA3, ANXA4, ANXA5, ANXA6, AP1B1, AP2A2, APOC1, APOC3, APOE, APOH, APOOL, ARCN1, ARF1, ARF3, ARF4, ARF6, ARG1, ARPC3, ASL, ASPH, ASS1, ATAD1, ATP5F1E, ATP5ME, ATP5MG, ATP5MK, ATP5PB, ATP5PD, ATP5PO, ATR, BDH1, BHMT, BHMT2, BLVRB, BMPR2, BPHL, BPNT1, BTAF1, C1QBP, CALM1, CALM2, CALR, CAPZB, CASK, CAT, CBR1, CBR3, CBR4, CBS, CCL4, CD36, CD55, CDC42, CDKN2A, CDO1, CHDH, CISD1, CLYBL, CMBL, CMC1, CMC2, CNDP2, COL6A1, COL6A2, COL6A3, COQ8A, COQ9, COX4I1, COX5A, COX5B, COX6A1, COX6B1, COX6C, COX7A1, COX7A2, COX7C, COXFA4, CPS1, CPT1A, CPT2, CRYL1, CSN2, CTH, CTSA, CYB5A, CYB5B, CYB5R3, CYCS, CYP1A1, CYP1A2, CYP2C18, CYP2C19, CYP2C9, CYP2E1, CYP4A11, CYP4V2, DAD1, DAO, DCXR, DDAH1, DDC, DDOST, DDTL, DDX1, DDX3X, DDX3Y, DECR1, DECR2, DHFR, DHRS4, DHTKD1, DLD, DLST, DNMBP, DPYD, ECH1, ECI1, ECI2, EEF1A1, EEF1A2, EEF1B2, EEF1D, EEF1G, EEF2, EIF3A, EIF3F, EIF4A1, EIF4A2, EIF4G1, EIF5A, EIF5A2, ENDOG, ENPP1, ERO1A, ERP29, ERVMER34-1, ETFA, ETFB, ETHE1, FAH, FGA, FGB, FGG, FH, FIS1, FLNA, FLNB, FMO1, FMO2, FMO5, FN1, FTCD, GALK1, GANAB, GATD3, GBE1, GCDH, GCSH, GFAP, GGT1, GLDC, GLOD4, GLYAT, GLYATL1, GNAT2, GNAT3, GNMT, GNPNAT1, GPD1L, GPHA2, GPHN, GPX1, GRHPR, GSTA1, GSTA3, GSTA4, GSTK1, GSTM1, GSTM3, GSTM4, GSTM5, GSTO1, GSTP1, GSTT1, GSTT2B, GSTZ1, H1-0, H1-2, H1-3, H1-4, H1-5, H1-6, H2AJ, H2AX, H2BC21, H3-3A, H3-5, HACL1, HADHA, HADHB, HAGH, HAO1, HAO2, HBA1, HBA2, HBB, HBD, HBE1, HDGF, HDHD3, HEBP1, HERC1, HERC2, HGD, HIBCH, HINT1, HINT2, HIP1R, HMGB1, HMGCL, HMGCS2, HNRNPD, HNRNPF, HNRNPK, HOGA1, HP, HPRT1, HSD17B10, HSD17B11, HSD17B12, HSD17B4, HSDL2, HSP90AA1, HSP90AB1, HSPA1A, HSPA2, HSPA4, HSPA5, HSPA8, HSPA9, HYI, HYOU1, IDH1, IMMT, INPPL1, IPO5, ISOC2, ITGB1, IVD, JOSD2, KHK, KMO, KNG1, KYNU, LACTB, LCN2, LCT, LDHA, LDHAL6B, LDHB, LDHC, LETM1, LMNA, LMNB1, LRP1, LRRK2, MAOB, MCAT, MDH1, MDH2, MGLL, MIA3, MICOS13, MIF, MMAB, MOGS, MRPS26, MT-CO2, MTARC1, MTARC2, MTCH2, MTDH, MTHFS, MTX1, MTX2, MX1, MYG1, MYH11, MYH13, MYH14, MYH4, MYH6, MYH7, MYH7B, MYH8, MYH9, MYL1, MYL12A, MYL12B, MYL4, MYL6, MYL6B, MYL9, MYO1C, MYO6, NAAA, NCKAP1, NDRG1, NDRG2, NDRG3, NDUFA10, NDUFA12, NDUFA13, NDUFA2, NDUFA5, NDUFA6, NDUFA7, NDUFA8, NDUFA9, NDUFB10, NDUFB11, NDUFB3, NDUFB4, NDUFB6, NDUFB7, NDUFB8, NDUFB9, NDUFC2, NDUFS1, NDUFS2, NDUFS3, NDUFS4, NDUFS6, NDUFS7, NDUFS8, NDUFV1, NDUFV2, NDUFV3, NIT2, NME1, NME2, NNMT, NOMO1, NOMO3, NPM1, NQO1, NUMA1, OAT, OGDH, OGDHL, OLA1, OPA1, OTC, P2RY8, PABPC1, PAH, PAPSS2, PARK7, PBLD, PC, PCBP1, PCBP2, PCCA, PCCB, PCK1, PDIA2, PDIA3, PDIA4, PDIA5, PDIA6, PDXK, PEBP1, PGAM1, PGAM2, PGK1, PGK2, PGM1, PHB1, PHB2, PHYH, PLEC, PLIN3, PLPBP, PNPO, POMC, POR, POTEE, POTEF, POTEI, POTEJ, PPIA, PPIB, PPIC, PPIE, PPIF, PRDX1, PRDX2, PRDX3, PRDX5, PRDX6, PRG4, PRSS2, PRSS3, PSMA1, PSMA2, PSMA3, PSMA4, PSMA5, PSMA6, PSMA7, PSMA8, PSMB1, PSMB2, PSMB4, PSMB6, PSMB9, PSME2, PTCD1, PTER, PTGES2, PTGR1, PTGR2, PTMS, PXMP2, PYGB, PYGL, QDPR, RAB10, RAB1A, RAB1B, RAB35, RAB5B, RAB5C, RAB7A, RAC1, RAC2, RAC3, RAP1A, RAP1B, RBFOX2, RDH12, RDH16, RDX, RHD, RHOA, RHOC, RIDA, RMDN3, RMND1, RPL10, RPL10A, RPL10L, RPL11, RPL12, RPL13, RPL13A, RPL14, RPL15, RPL17, RPL18, RPL18A, RPL19, RPL21, RPL22, RPL23, RPL23A, RPL24, RPL26, RPL27, RPL27A, RPL28, RPL29, RPL3, RPL31, RPL34, RPL35, RPL35A, RPL36, RPL38, RPL4, RPL6, RPL7, RPL7A, RPL8, RPL9, RPLP0, RPLP1, RPLP2, RPN1, RPN2, RPS10, RPS11, RPS12, RPS13, RPS14, RPS15, RPS15A, RPS16, RPS17, RPS18, RPS19, RPS2, RPS20, RPS23, RPS24, RPS25, RPS26, RPS27A, RPS28, RPS3, RPS3A, RPS4X, RPS4Y1, RPS4Y2, RPS5, RPS6, RPS7, RPS8, RPS9, RPSA, RRBP1, S100A12, S100A9, SAMM50, SAR1A, SAR1B, SARDH, SCARB1, SCN2A, SCP2, SDHA, SDHB, SDHC, SERPINA1, SFPQ, SFTPD, SFXN1, SFXN2, SFXN3, SLC25A1, SLC25A10, SLC25A15, SLC25A18, SLC25A2, SLC25A22, SLC25A6, SLC27A2, SLC9B1, SND1, SOD1, SOD2, SPAG1, SPCS3, SPIN1, SPTA1, SPTBN1, SRP72, SRPRB, STX8, SULT1A1, SULT1C3, SULT1C4, SULT2A1, SUOX, SYCN, SYK, TFAM, TFRC, TIMM13, TKT, TLN1, TLN2, TMED4, TMED9, TNNT3, TOMM22, TPM1, TPM2, TPM3, TPM4, TPR, TPT1, TRAF3IP2, TRAP1, TRERF1, TSLIG1, TTC36, TUBA1A, TUBA1B, TUBA1C, TUBA3E, TUBA4A, TUBB, TUBB1, TUBB2A, TUBB2B, TUBB3, TUBB4B, TUBB8, TUFM, TXNL1, TYRP1, UBA1, UBB, UBC, UBE2N, UGDH, UPB1, UQCRC1, UQCRC2, UQCRFS1, URAD, USO1, VAPB, VCP, VDAC1, VDAC2, VDAC3, VWA8, XDH, ZFAND6
Column: 42003_2020_1378_MOESM9_ESM.xlsx-non-overlapped_proteins-Gene_Name
Caption: Non-overlapped proteins (Supplementary Data **6**)  Supplementary Data 6

Genes (39): AIF1, ALDH1A3, COX6C, CYCS, DAD1, EEF1A1, EEF2, FGA, FGG, FLNA, GCSH, HP, HSPA5, IDH1, LDHA, LRP1, MTHFS, MTX1, MYL12A, NDUFB9, PC, PDIA3, PDIA6, PPIA, PPIB, PSMB4, PSMB6, RPL10A, RPL14, RPL18, RPL19, RPL22, RPL4, RPL8, RPL9, RPLP2, RRBP1, UBB, UBC
Column: 42003_2020_1378_MOESM10_ESM.xlsx-Sheet1-Gene_Name
Caption: (CC > 0.3) in the network are presented in Fig. 2 and Supplementary Data **7**  Supplementary Data 7

Genes (38): AIF1, ALDH1A3, COX6C, CYCS, DAD1, EEF1A1, EEF2, FGA, FGG, FLNA, GCSH, HP, HSPA5, IDH1, LDHA, LRP1, MTHFS, MTX1, MYL12A, NDUFB9, PC, PDIA3, PDIA6, PPIA, PPIB, PSMB4, PSMB6, RPL14, RPL18, RPL19, RPL22, RPL4, RPL8, RPL9, RPLP2, RRBP1, UBB, UBC
Column: 42003_2020_1378_MOESM10_ESM.xlsx-Sheet1-Protein
Caption: (CC > 0.3) in the network are presented in Fig. 2 and Supplementary Data **7**  Supplementary Data 7

Genes (66): A2M, AIF1, ANXA4, CAT, CYCS, DAD1, EEF2, ENDOG, FGA, FLNA, GPX1, GSTA1, GSTA3, GSTA4, GSTK1, GSTM1, GSTM3, GSTP1, GSTT2B, HBB, HP, HSP90AA1, HSPA5, JOSD2, LCN2, MYH9, MYL12A, NQO1, PDIA3, PDIA6, PPIA, PPIB, PPIF, PRDX1, PRDX3, PRDX5, PRDX6, PSMB4, PSMB6, RAP1A, RAP1B, RDX, RPL10A, RPL14, RPL18, RPL19, RPL22, RPL4, RPL8, RPL9, RPLP2, RRBP1, S100A12, S100A9, SCN2A, SND1, SOD1, SOD2, SULT2A1, TFRC, TUBB1, UBB, UBC, VDAC1, VDAC3, ZFAND6
Column: 42003_2020_1378_MOESM6_ESM.xlsx-001-Gene
Caption: involved in cell survival of each bat group were clustered by heat map (Fig. **3**)  Supplementary Data 3

Paper: PMC7658203
